Paper: PMC3969346
Gene lists read by software from the paper's tables and supplementary files (Rummagene). Names were converted to human gene symbols, whatever the organism studied; row order is not kept.

Column: sccaa-7-053.nxml--Antigen
Caption: and CD166, and they are recognized by the monoclonal antibody against stromal precursor cells-12,3,5–7,10–12,20 (**Table 2**)  Phenotypic characteristics of HAMSCsCD34CD45CD14CD73CD90CD105CD29CD44CD49dCD49eCD56CD166STRO-1
Genes (10): ALCAM, CD14, CD34, CD44, ITGA5, ITGB1, NCAM1, NT5E, PTPRC, THY1
